Source: Rummagene, which extracts columns of genes from supplementary tables. Genes are given as human symbols even where the study used another organism, and not in the table's order.

Genes (105): A1BG, A2M, ACTA2, ADGRF5, AHSG, ALB, AMBP, APMAP, APOA2, APOC1, ATRN, B2M, BTD, C1QA, C1QB, C1QC, C1R, C1RL, C1S, C2, C3, C4A, C5, C6, C7, C8A, C8B, C9, CA1, CAMP, CD5L, CDH5, CFB, CFD, CFH, CFI, CKM, CLU, CNDP1, CNN1, CP, CPB2, CPN1, CPN2, CRP, CRTAC1, DBP, ECM1, ERCC2, F11, F13B, FCGBP, FCN3, FETUB, FGA, FGB, FGG, FN1, FSTL1, GPX3, GSN, HABP2, HBA1, HRG, IGFBP3, ITIH1, ITIH2, ITIH4, KNG1, LBP, LCAT, LCN2, LRG1, LUM, LYZ, MASP1, MBL2, MELTF, NRP2, PLG, PLTP, PON1, PON3, PRDX2, PRG4, PROC, PROS1, PROZ, PZP, RBP4, SAA1, SAA4, SELL, SERPINA1, SERPINA5, SERPINA7, SERPINC1, SERPINF1, SERPINF2, SHBG, SPARC, TNFRSF1A, TTR, VEGFD, VTN
Column: mmc1.docx-0-Protein_abbreviation

Paper: PMC13602718
